Paper: PMC10698677
Gene lists read by software from the paper's tables and supplementary files (Rummagene). Names were converted to human gene symbols, whatever the organism studied; row order is not kept.

Column: main.nxml--Protein_name
Caption: associated with melanin biosynthesis (Figure 7). The overlapping 79 SNPs located in 7 genes (**Table 2**)  Common selective genes between Hongka vs Baika and Hongka vs Mimas based on per site FstDENND5BOXSR1KIF13ASPIRE1EDNRB2SETBP1TRPM3
Genes (16): KIF13A POLR1D AQP3 SIRT5 PLXNB2 TRPM3 RANBP9 RAB18 MPDZ VAMP7 ZNF185 LURAP1L CRYZL1 MKX ITSN1 PIK3C3

Column: main.nxml--Gene
Genes (6): SPIRE1 SETBP1 DENND5B KIF13A TRPM3 OXSR1
